Paper: PMC10187917
Source: Rummagene, which extracts columns of genes from supplementary tables. Genes are given as human symbols even where the study used another organism, and not in the table's order.

Column: pcbi.1011095.s008.xlsx-Sheet1-Gene_Symbol
Caption: were selected, including KRAS mutation status. Selected features and their coefficients are listed in **S1 Table**  Selected gene features and coefficients.(XLSX)  Click here for additional data file
Genes (19): ANO1, APBA2, CCDC170, CCRL2, EVC, FLNA, KRAS, LRP12, MICAL3, MRAS, NR1I2, PFKFB3, PIK3R5, PRKD3, SDR16C5, SIRPA, STK38L, TLNRD1, WDR91
